Paper: PMC5587504
Source: Rummagene, which extracts columns of genes from supplementary tables. Genes are given as human symbols even where the study used another organism, and not in the table's order.

Column: v1.xml-Table_2-Unnamed_1
Genes (6): CBLN2, IPO11, KIAA0040, SERINC2, SLC6A11, STK40
